Gene lists read by software from the paper's tables and supplementary files (Rummagene). Names were converted to human gene symbols, whatever the organism studied; row order is not kept.

Genes (33): CGAS CHUK DDX41 DTX4 F3 FCGR2A GSDMD IFI16 IFNB1 IKBKB IKBKE IKBKG IL1B IRF3 ITPR1 MRE11 NFKB1 NFKBIA NFKBIE NLRC3 NLRP3 NLRP4 NLRX1 PRKDC REL RELA STAT6 STING1 TBK1 TREX1 TRIM21 XRCC5 XRCC6
Column: pone.0305217.s001.xlsx-Sheet1-STING_pathway

Genes (35): ADA AHCY AHNAK AKR1C4 ATF6B B2M BATF CALML3 CD19 CDK1 CDK2 CLIC1 CXCL12 CYP27A1 DBI DCLRE1B DUSP29 FOSB GPD1 GPN3 HLA-A HOMER1 IFNL2 IL12B IL1RN ITM2A LIG3 LTBR MRPL51 MS4A3 NFYB NGFR RAN SLC10A7 ZNF830
Column: pone.0305217.s001.xlsx-Sheet1-T-cell_proliferation-associated_regulaters

Genes (108): AKT1 ATF2 CASP10 CASP2 CASP3 CASP6 CASP7 CASP8 CASP9 CCL2 CCL20 CCL7 CEBPA CEBPB CEBPD CEBPE CEBPZ CFTR CHUK CSF2 CSF3 CXCL1 CXCL10 CXCL2 CXCL5 CXCL8 ELAVL1 FADD FOS FOSB FOSL1 FOSL2 GSK3B HSP90AA1 HSP90AB1 HSP90B1 IKBKB IKBKE IKBKG IL17A IL17B IL17C IL17D IL17F IL17RA IL17RB IL17RC IL17RD IL17RE IL25 IL6 IL6R IL6ST JAK1 JAK2 JUN JUNB JUND MAP2K1 MAP2K2 MAP2K3 MAP2K4 MAP2K5 MAP2K6 MAP2K7 MAP3K14 MAP3K7 MAPK1 MAPK10 MAPK11 MAPK12 MAPK13 MAPK14 MAPK3 MAPK8 MAPK9 MMP1 MMP13 MMP3 MMP9 MUC5AC MUC5B NFKB1 NFKB2 NFKBIA NFKBIB NFKBIE PTGS2 REL RELA RELB RORC SP1 SRSF1 STAT3 TAB1 TBK1 TLR2 TLR5 TNF TRADD TRAF2 TRAF3 TRAF3IP2 TRAF4 TRAF5 TRAF6 USP25
Column: pone.0305217.s001.xlsx-Sheet1-IL-17_Family_Pathways

Genes (33): CBL CCL11 CCL2 CCND1 CLCF1 CNTF CNTFR CRLF1 CTF1 IL11 IL11RA IL31 IL31RA IL6 IL6R IL6ST JAK1 JAK2 LIF LIFR MMP1 OSM OSMR PTPN11 SERPINA3 SOCS3 STAT1 STAT3 STAT5A STAT5B TIMP1 TYK2 VEGFA
Column: pone.0305217.s001.xlsx-Sheet1-IL-6_family_Pathways

Genes (122): ACVR1B ACVR1C ACVR2A ACVR2B ACVRL1 AMH AMHR2 ARHGEF18 ATP1B4 BAMBI BMP10 BMP2 BMPR1A BMPR1B BMPR2 CBL CCNC CCNK CCNT1 CCNT2 CDK8 CDK9 CDKN2B CER1 CGN CHRDL1 COL1A2 DRAP1 E2F4 E2F5 EP300 F11R FBN1 FKBP1A FOXH1 FST FSTL1 FSTL3 FURIN GDF2 GREM2 HDAC1 INHBA INHBB ITGA8 ITGAV ITGB1 ITGB3 ITGB5 ITGB6 ITGB8 JUNB LTBP1 LTBP2 LTBP3 LTBP4 MAPK1 MAPK3 MEN1 MTMR4 MYC NCOR1 NCOR2 NEDD4L NEDD8 NOG PARD3 PARD6A PARP1 PMEPA1 PPM1A PPP1CA PPP1CB PPP1CC PPP1R15A PRKCZ RBL1 RHOA RNF111 RPS27A SERPINE1 SKI SKIL SMAD1 SMAD2 SMAD3 SMAD4 SMAD5 SMAD6 SMAD7 SMAD9 SMURF1 SMURF2 SNW1 SP1 STAT1 STRAP STUB1 TFDP1 TFDP2 TGFB1 TGFB2 TGFB3 TGFBR1 TGFBR2 TGIF1 TGIF2 TRIM33 UBA52 UBB UBC UBE2D1 UBE2D3 UBE2M UCHL5 USP15 USP9X WWTR1 XPO1 YBX1 ZFYVE16 ZFYVE9
Column: pone.0305217.s001.xlsx-Sheet1-TGFB_family_members_Pathways

Genes (22): AKT1 AKT2 AKT3 CD28 CD80 CD86 FYN LCK MAP3K14 MAP3K8 MAPKAP1 MLST8 MTOR PDPK1 PIK3CA PIK3R1 PIK3R2 PIK3R3 PRR5 RICTOR THEM4 TRIB3
Column: pone.0305217.s001.xlsx-Sheet1-CD28_dependent_PI3K_Akt_signaling

Genes (24): CCL2 CCR3 F2 F2R FCER1A HBEGF ICAM1 IFNG IL18 IL1B IL1R1 IRAK1 MMP9 MYD88 NFKB1 NLRP3 PIK3CA PLA2G7 S100A9 SELENBP1 TIMP1 TIMP2 TLR1 TLR2
Column: pone.0305217.s001.xlsx-Sheet1-IL1_and_megakaryocytes_in_obesity_SuperPath

Genes (147): ACTB ACTG1 AKT1 AKT2 AKT3 ARAF ATF2 BAD BRAF BRCA1 CASP9 CCL2 CD44 CDC42 CDH5 CHUK CREB1 CRK CTNNB1 ESR1 FOS FOSB FOSL1 FOXO1 FYN GAA GPC1 GPC2 GPC3 GPC5 GPC6 GRB2 GSK3B HRAS HSP90AA1 HSP90AB1 HSP90B1 HSPB1 ICAM1 IKBKB IKBKG IQGAP1 ITGAV ITGB3 ITPR1 ITPR2 ITPR3 JAK1 JAK2 JAK3 JUN JUNB JUND KDR KIAA1549L KRAS MAP2K1 MAP2K2 MAP2K3 MAP3K1 MAPK1 MAPK11 MAPK12 MAPK13 MAPK14 MAPK3 MAPKAPK2 MAPKAPK5 NCK1 NF1 NFATC1 NFKB1 NFKB2 NFKBIA NFKBIB NFKBIE NOS2 NOS3 NRP1 NRP2 PAK1 PAK2 PDPK1 PIK3CA PIK3CB PIK3CD PIK3CG PIK3R1 PIK3R2 PIK3R3 PLA2G4A PLAU PLAUR PLCG1 PLCG2 PPP3CA PPP3CB PPP3CC PRKCA PRKCB PRKCD PRKCE PRKCG PRKCH PRKCI PRKCQ PRKCZ PRKD1 PRKD2 PRKD3 PTGS1 PTGS2 PTK2 PTPN11 PXN RAC1 RAF1 RAPGEF1 RASA1 REL RELA RELB RHOA ROCK1 SDC1 SDC2 SDC3 SDC4 SELE SH2D2A SHB SHC1 SHC2 SOS1 SOS2 SP1 SP3 SPHK1 SPHK2 SRC STAT3 TCF7L2 TRAP1 VCAM1 VCL VEGFA YES1
Column: pone.0305217.s001.xlsx-Sheet1-Development_VEGF_signaling_via_VEGFR2_-_generic_cascades_SuperPath

Genes (32): AKT1 AKT2 AKT3 CHUK IKBKB IL12B IL12RB1 IL17A IL17F IL23A IL23R JAK2 NFKB1 NFKBIA NFKBIB NFKBIE PDPK1 PIK3CA PIK3CB PIK3CD PIK3R1 PIK3R2 PIK3R3 RELA RORC SOCS3 STAT1 STAT3 STAT4 STAT5A STAT5B TYK2
Column: pone.0305217.s001.xlsx-Sheet1-IL-23_signaling_pathway

Genes (40): AKT1 AKT2 AKT3 CHUK EIF2AK2 FOS GRB2 HRAS IKBKB JAK1 JAK2 MYC NFKB1 NFKB2 NFKBIA NFKBIB NFKBIE PDGFA PDGFB PDGFRA PDGFRB PIK3CA PIK3CB PIK3CD PIK3R1 PIK3R2 PIK3R3 REL RELA RELB SHC1 SOS1 SOS2 SRC STAT1 STAT3 STAT5A STAT5B STAT6 TYK2
Column: pone.0305217.s001.xlsx-Sheet1-Development_PDGF_signaling_via_STATs_and_NF-kB_Pathway

Genes (29): AKT1 AKT2 AKT3 BCL2 BCL2L1 CD14 CDKN2D CSRP2 IL10 IL10RA IL10RB IRS2 JAK1 PDPK1 PIK3CA PIK3CB PIK3CD PIK3R1 PIK3R2 PIK3R3 RPS6KB1 SOCS3 STAT1 STAT3 STAT5A STAT5B TIMP1 TNF TYK2
Column: pone.0305217.s001.xlsx-Sheet1-IL-10_signaling_pathway

Genes (24): CNTFR CSF3R EGFR GHR IL21R IL27RA IL6R IL9R LIFR MAPK1 MAPK10 MAPK11 MAPK12 MAPK13 MAPK14 MAPK3 MAPK8 MAPK9 MPL OSMR PIAS3 PTPRT SOCS3 STAT3
Column: pone.0305217.s001.xlsx-Sheet1-Regulatory_circuits_of_the_STAT3_signaling_pathway

Paper: PMC11198785
